Paper: PMC10767580
Source: Rummagene, which extracts columns of genes from supplementary tables. Genes are given as human symbols even where the study used another organism, and not in the table's order.

Column: MGG3-12-e2285-s001.docx-0-Gene
Caption: for sex, age, and ethnicity. Oxford Nanopore library preparation was performed with ligation sequencing (LSK**1**)  Supplemental Figure 1  Click here for additional data file
Genes (6): PALB2, CUBN, KANK3, ERCC4, CCNDBP1, PKLR
